Source: Rummagene, which extracts columns of genes from supplementary tables. Genes are given as human symbols even where the study used another organism, and not in the table's order.

Genes (11): C3 C12orf57 C2 BBS9 PLAC8 C5 C6 C7 C4A C9 SUPT20H
Column: NIHMS1816564-supplement-Table_S5__Glycan_array_data_for_various_viruses__related_to_Figure_4.xlsx-array_results_corona-target; NIHMS1816564-supplement-Table_S5__Glycan_array_data_for_various_viruses__related_to_Figure_4.xlsx-viral_meta_corona-virus_id
Caption: been probed with a wide range of viruses (validation mean square error [MSE]: 0.784; **Table S5**)

Paper: PMC9208909
